Paper: PMC8194397
Source: Rummagene, which extracts columns of genes from supplementary tables. Genes are given as human symbols even where the study used another organism, and not in the table's order.

Column: Data_Sheet_1.docx-6-Gene
Caption: The details of each cohort in phase 1 and phase 2 are shown in **Supplementary Table 1**  Click here for additional data file
Genes (5): BCL3, NECTIN2, TOMM40, APOC1, APOE

Column: fnagi-13-674318.nxml--Unnamed_0
Caption: and BCAM on chromosome 19, no novel genome-wide significant gene was identified (Figure 2, **Table 1**)  Significant MAGMA-annotated genes (p-value < 2.61 × 10−6) based on sex-stratified GWASGeneTop genes in maleAPOC1APOETOMM40PVRL2BCL3Top genes in femaleBCAM
Genes (6): APOE, BCL3, NECTIN2, APOC1, TOMM40, BCAM
